Source: Rummagene, which extracts columns of genes from supplementary tables. Genes are given as human symbols even where the study used another organism, and not in the table's order.

Genes (5): STK25, STK26, MST1, STK3, STK24
Column: v1.xml-Table_1-Protein

Paper: PMC10500444
